Paper: PMC7195458
Gene lists read by software from the paper's tables and supplementary files (Rummagene). Names were converted to human gene symbols, whatever the organism studied; row order is not kept.

Column: 41467_2020_15912_MOESM8_ESM.xlsx-Per-gene_pancancer_dNdS_values-Supplementary_Data_5A_Pancancer_dN_dS_values_for_DNA_repair_genes; 41467_2020_15912_MOESM6_ESM.xlsx-DNA_repair_genes_with_pathways-Supplementary_Data_3B_List_of_DNA_repair_genes_and_pathways
Caption: {\mathrm{exp}}({\mathbf{X}} \times {\mathbf{\upbeta }}),\\ {\mathbf{\upalpha }}\sim {\mathrm{Unif}}\left( {0,{\mathrm{M}}} \right)^{{\mathrm{K}} \times {\mathrm{N}}},\\ {\mathbf{\upbeta }}\sim {\mathrm{N}}\left( {0,\,0.**5**)  Supplementary Data 5
Genes (246): ABRAXAS1, AEN, ALKBH1, ALKBH2, ALKBH3, APEX1, APEX2, APLF, APTX, ASCC3, ATM, ATR, ATRIP, ATRX, BABAM2, BARD1, BCAS2, BLM, BRCA1, BRCA2, BRCC3, BRIP1, CDC25A, CDC25B, CDC25C, CDC5L, CDK7, CHAF1A, CHEK2, CLK2, CUL3, CUL4A, CUL5, DCLRE1A, DCLRE1B, DCLRE1C, DDB1, DDB2, DMC1, DNA2, DNTT, EID3, ELOA, ELOC, EME1, EME2, ENDOV, ERCC1, ERCC2, ERCC3, ERCC4, ERCC5, ERCC6, ERCC8, EXO1, EXO5, FAN1, FANCA, FANCB, FANCC, FANCD2, FANCE, FANCF, FANCG, FANCI, FANCL, FANCM, FEN1, GADD45G, GTF2H3, GTF2H4, HELQ, HERC2, HES1, HFM1, HLTF, HMGB1, HMGB2, HUS1, IDH1, INO80, KAT5, LIG1, LIG3, LIG4, MAD2L2, MBD4, MDC1, MGMT, MLH1, MLH3, MMS19, MNAT1, MORF4L1, MPG, MPLKIP, MRE11, MRPL40, MSH2, MSH3, MSH4, MSH5, MSH6, MUS81, MUTYH, NABP2, NBN, NEIL1, NEIL2, NEIL3, NSMCE1, NSMCE2, NSMCE4A, NTHL1, OGG1, PALB2, PARG, PARP1, PARP2, PARP3, PARP4, PARPBP, PAXIP1, PER1, PLK3, PLRG1, PMS1, PMS2, PNKP, POLA1, POLB, POLD1, POLD2, POLD3, POLD4, POLE, POLE2, POLE3, POLG, POLH, POLI, POLK, POLL, POLM, POLN, POLQ, POLR2A, POLR2B, POLR2C, POLR2E, POLR2F, POLR2G, POLR2H, POLR2J, POLR2K, POLR2L, PPP4R1, PPP4R4, PRKDC, PRPF19, PTEN, RAD17, RAD18, RAD23A, RAD23B, RAD50, RAD51B, RAD51C, RAD51D, RAD52, RAD54B, RAD54L, RAD9A, RAD9B, RBBP8, RBX1, RDM1, RECQL, RECQL4, RECQL5, REV1, REV3L, RFC1, RFC2, RFC3, RFC4, RFC5, RIF1, RMI1, RMI2, RNF168, RNF4, RNF8, RNMT, RPA1, RPA2, RPA3, RPA4, RRM2B, RTEL1, SHPRH, SLX4, SMARCA4, SMARCAD1, SMARCC1, SMC5, SMC6, SMUG1, SPO11, SPRTN, SWI5, SWSAP1, TDG, TDP1, TDP2, TELO2, TOP3A, TOP3B, TOPBP1, TP53, TP53BP1, TREX2, TTK, TYMS, UBE2A, UBE2N, UBE2V2, UIMC1, UNG, USP1, UVSSA, WDR48, WRN, XAB2, XPA, XPC, XRCC1, XRCC2, XRCC3, XRCC4, XRCC5, XRCC6, YWHAB, YWHAE, YWHAG, ZSWIM7
